Paper: PMC11267844
Gene lists read by software from the paper's tables and supplementary files (Rummagene). Names were converted to human gene symbols, whatever the organism studied; row order is not kept.

Column: 12864_2024_10640_MOESM1_ESM.xlsx-Table_S4-Unnamed_1
Genes (35): ADORA1, MYOG, PRSS58, TUBA3D, EPS8L1, NTSR2, TNNI3, P2RX6, RDH13, SMPD4, CRKL, CHI3L1, THAP7, DCHS2, TMEM183A, GREB1, PPP6R1, TMEM86B, SYT5, LZTR1, KLRF2, MYBPH, SCARF2, MARCHF1, FDX1, AIFM3, RDX, CD69, LPIN1, PPFIA4, SNAP29, KLRF1, KLHL22, DIS3L2, LRRC74B

Column: 12864_2024_10640_MOESM1_ESM.xlsx-Table_S5-Unnamed_1
Genes (23): ATP10D, NPFF, KRT82, SP1, SESN3, KRT71, STAM2, CORIN, RFX5, MCU, KRT75, ZAR1, FRYL, PSMB4, SLC10A4, ATF7, MICU1, MAP3K12, FMNL2, POGZ, SELENBP1, TARBP2, PCBP2
